Paper: PMC2503978
Gene lists read by software from the paper's tables and supplementary files (Rummagene). Names were converted to human gene symbols, whatever the organism studied; row order is not kept.

Column: 1471-2172-9-39.nxml--Gene; 1471-2172-9-39.nxml--Alias
Caption: MX1, ISG15, TLR7 and TLR9 were evaluated following stimulation with the TLR agonists (Table **3**)  Interferon and interferon-inducible genes in human B cells were minimally and inconsistently modulated by TLR7, 8, or 9 agonists from 3 different donors (maximum fold-change through a 2, 8, 24 hour time course)GAPDHIFNa-2ISG15MX1TLR7TLR9
Genes (5): TLR9, MX1, ISG15, TLR7, GAPDH
